Paper: PMC6242280
Gene lists read by software from the paper's tables and supplementary files (Rummagene). Names were converted to human gene symbols, whatever the organism studied; row order is not kept.

Column: v1.xml-Table_1-Antigen
Genes (9): CD14, CD36, DPP4, FCGR1A, FUT4, MRC1, NCAM1, PTPRC, SPN
